Paper: PMC12202469
Gene lists read by software from the paper's tables and supplementary files (Rummagene). Names were converted to human gene symbols, whatever the organism studied; row order is not kept.

Column: ALZ-21-e70406-s011.docx-0-Genes
Genes (7): PTGS2 BDNF APP MUC2 IL22 BACE1 GAPDH
